Paper: PMC6174030
Source: Rummagene, which extracts columns of genes from supplementary tables. Genes are given as human symbols even where the study used another organism, and not in the table's order.

Column: v1.xml-Table_2-Unnamed_0
Genes (19): UGT1A1 UGT1A10 UGT1A3 UGT1A4 UGT1A5 UGT1A6 UGT1A7 UGT1A8 UGT1A9 UGT2A1 UGT2A2 UGT2A3 UGT2B10 UGT2B11 UGT2B15 UGT2B17 UGT2B28 UGT2B4 UGT2B7

Column: v1.xml-Table_3-Enzyme
Genes (8): UGT1A1 UGT1A4 UGT1A6 UGT1A9 UGT2B10 UGT2B15 UGT2B17 UGT2B7
